Paper: PMC9653400
Source: Rummagene, which extracts columns of genes from supplementary tables. Genes are given as human symbols even where the study used another organism, and not in the table's order.

Column: 41598_2022_21393_MOESM2_ESM.xlsx-Table_S4-Gene_names
Caption: 28,500 peptides were detected in the unstimulated and IFNα stimulated samples, respectively (Supplementary Table **S1**)  Supplementary Tables
Genes (1045): A2M AAAS AARS1 AARS2 ABCD3 ABCF2 ACAA2 ACADVL ACAT1 ACIN1 ACLY ACO2 ACOT7 ACOT9 ACSF3 ACTB ACTG1 ACTN4 ADAR AFAP1 AGTRAP AHNAK AHNAK2 AIFM1 AIP AK2 AKAP12 AKAP8L ALDOA ALDOC ALG13 ALOXE3 ALYREF ANKRD45 ANOS1 ANXA5 ANXA6 AP2M1 APEX1 APLNR APOA1 ARHGAP29 ARHGDIA ARHGEF18 ARHGEF2 ARHGEF4 ARSA ASAH1 ASNS ASS1 ATAT1 ATIC ATL2 ATP11B ATP1A1 ATP1B1 ATP2A2 ATP2C1 ATP5F1A ATP5F1B ATP5F1D ATP5IF1 ATP5ME ATP5PD ATP5PO ATP6V1A ATXN2L AXL B2M BAG2 BAG3 BASP1 BAZ1B BCAP31 BCAS2 BHMT BIN2 BLTP1 BLVRB BRIX1 BSG BUB3 BUD31 BYSL C11orf98 C19orf33 C1QBP CABP7 CACNA1F CACYBP CAD CALR CALU CANX CAP1 CAPN2 CAPRIN1 CAPZA1 CAPZA2 CAPZB CAST CAVIN1 CAVIN4 CBX1 CBX3 CCAR1 CCDC124 CCDC86 CCNK CCT2 CCT3 CCT4 CCT6A CCT8 CD276 CD2AP CD44 CD59 CD99L2 CDC37 CDC5L CDV3 CENPE CENPV CEP295 CERS2 CFL1 CGN CHCHD3 CHDH CHLSN CHORDC1 CHRAC1 CHRNA9 CIAO2B CKAP4 CKAP5 CKB CLINT1 CLPX CLTA CLTC CLU CLUH CMC1 CNBP CNOT12 CNP COPB1 COPB2 COPG1 COQ9 CORO1B CORO1C COX20 COX4I1 COX5B COX6B1 COX6C COX7C CPOX CPSF6 CPSF7 CPT1A CPZ CREB3L2 CROCC CSDE1 CSE1L CSRP1 CSTF1 CTNND1 CTSB CTSD CTSL CTSZ CTTN CYB5B CYB5R3 DAB2IP DAG1 DARS1 DARS2 DAZAP1 DBN1 DCN DCTN2 DDOST DDX17 DDX21 DDX23 DDX24 DDX27 DDX42 DDX47 DDX5 DDX54 DEF6 DENR DHX15 DHX16 DHX9 DIABLO DIP2B DKC1 DLD DLST DNAAF5 DNAH6 DNAH8 DNAJB11 DNAJC13 DNAJC3 DNAJC8 DNASE2 DNER DNM2 DNMT1 DNPH1 DPP3 DPP7 DPYSL2 DPYSL5 DTYMK DUSP4 DUT DYNC1H1 DYNC1I2 DYNLL1 ECH1 ECI1 ECSIT EDF1 EEF1B2 EEF1D EEF1G EEF2 EHD4 EIF2B5 EIF2S1 EIF2S2 EIF3A EIF3B EIF3C EIF3D EIF3G EIF3I EIF3J EIF3L EIF3M EIF4A1 EIF4B EIF4G1 EIF4G2 EIF4H EIF5A EIF5B EIF6 ELAVL1 EMC1 EMC3 EMC6 EMD EML4 ENAH ENO1 EPB41L2 EPHA2 EPRS1 ERH ERO1A ERP44 ESYT1 ESYT2 ETFB ETV1 EWSR1 EXOSC7 EZR F5 FAF2 FAM120A FAR1 FASN FAU FBL FBLL1 FHL2 FKBP10 FKBP2 FKBP3 FKBP4 FKBP5 FLG FLNA FLNB FSCN1 FTSJ3 FUBP1 FUBP3 FUS FXN FXR1 FXR2 G3BP2 GABBR1 GALNT2 GANAB GAPDH GART GATC GATD3 GBA2 GCSH GDI2 GLG1 GLS GLS2 GLUD1 GMCL1 GMNN GNB1 GOLM1 GOT2 GPI GPKOW GPR108 GRAMD2A GRHPR GSN GSR GTF2I GTF3C5 GTPBP4 H1-10 H1-2 H1-3 H1-4 H1-5 H3-7 H3C1 H3C15 H4C1 HAT1 HCCS HDGF HDLBP HEATR5B HECW1 HFE HIBADH HIPK1 HLA-A HLA-B HLA-E HM13 HMGA1 HMGA2 HMGN1 HMGN2 HMGN4 HNRNPA0 HNRNPA1 HNRNPA2B1 HNRNPA3 HNRNPAB HNRNPC HNRNPD HNRNPF HNRNPH1 HNRNPH2 HNRNPH3 HNRNPK HNRNPL HNRNPLL HNRNPM HNRNPR HNRNPU HNRNPUL1 HOOK1 HSP90AA1 HSP90B1 HSPA4 HSPA5 HSPA8 HSPA9 HSPB1 HSPD1 HSPE1 HSPH1 HYOU1 HYPK IARS1 IARS2 ICAM1 IDH1 IDH2 IDH3A IDH3B IFIT1 IFIT2 IFIT3 IGF1R IK ILF2 ILF3 IMMT IMPDH2 INPP4A IQGAP1 ISG15 ITCH ITGAV ITGB1 ITGB1BP2 ITGB5 IVD JAGN1 JPT1 KARS1 KAZN KBTBD3 KHDRBS1 KHSRP KIAA1191 KIAA1210 KIAA1671 KIF23 KIF5B KIFBP KNOP1 KPNA2 KPNA4 KRT18 KRT19 KRT79 KRT8 KTN1 LAMC1 LAMTOR1 LAPTM4A LARS1 LASP1 LCMT2 LDHA LDHB LETM1 LGALS1 LIG3 LIN7C LMAN1 LMNA LMNB1 LMNB2 LONRF1 LOXHD1 LOXL2 LRP4 LRPPRC LRRC40 LRRC47 LRRC4C LRRC59 LRRFIP1 LSM2 LSR LUZP1 M6PR MACF1 MAGEA4 MAGEB4 MAGI3 MANEAL MAP2K2 MAP4 MAPK1 MAPRE1 MARK1 MATR3 MBLAC2 MCCC2 MCM5 MCM6 MCM7 MDH2 MEPCE MESD METAP2 MFGE8 MIA3 MISP MKI67 MKKS MLEC MOGS MORC2 MPDZ MRPL12 MRPL28 MRPL40 MRPL49 MRPL55 MRPS35 MT1F MTA2 MTA3 MTCH2 MTHFD1 MTHFD2 MUC5AC MVP MX1 MYBBP1A MYDGF MYH9 MYL6 MYO19 MYO1C MYO7B MYOF NACA NAMPT NAPRT NARS1 NASP NAT16 NBL1 NCAM1 NCAPG NCEH1 NCOA5 NDUFB11 NDUFB8 NDUFB9 NDUFS3 NDUFS6 NDUFV1 NEB NELFB NEU1 NFS1 NHP2 NHSL1 NIPSNAP1 NIPSNAP2 NKAP NKRF NLRP9 NME1 NNT NOLC1 NONO NOP16 NOP2 NOP56 NOP58 NOX1 NPC2 NPM1 NPM3 NRAP NRSN1 NSFL1C NUCKS1 NUCLEOLIN NUMA1 NUP205 NUP210 NUP93 NXF1 OAT OPA1 OR2AK2 OR52E8 OSBPL1A OSBPL9 OXA1L P3H1 P4HA2 P4HB PA2G4 PAICS PAK2 PAPSS2 PARK7 PARN PARP1 PARP11 PCBP1 PCBP2 PCDHB14 PCNA PCNP PDAP1 PDCD5 PDCD6IP PDE12 PDHB PDIA3 PDIA4 PDIA6 PDLIM1 PFAS PFN1 PHB1 PHGDH PHIP PINK1 PITPNB PKM PLA2G4C PLAA PLCG1 PLEC PLOD1 PLP2 PLS3 PML PNN PNPT1 POGLUT3 POLDIP2 POLR2B POLR2H PPA1 PPIA PPIB PPIG PPL PPM1G PPP1R14B PPP2R2A PPP2R3A PPP4R2 PPT1 PQBP1 PRDX1 PRDX3 PRDX4 PRKAR1A PRKAR2A PRKCSH PRKDC PRMT2 PRPF19 PRPF3 PRPF4 PRPF40A PRPF6 PRPF8 PRPSAP1 PSIP1 PSMA1 PSMA2 PSMA3 PSMA4 PSMA5 PSMB1 PSMB10 PSMB5 PSMB7 PSMC1 PSMC2 PSMC3 PSMC5 PSMD1 PSMD2 PSMD3 PSMD4 PSMD7 PSME3 PSME4 PTBP1 PTCD3 PTGES PTK7 PTMA PTMS PTPN4 PTRH2 PUS7 PYCR1 PYGO2 PYM1 QDPR QRSL1 RAB10 RAB11FIP1 RAB21 RAB35 RAB5C RAB7A RABEPK RACK1 RAD18 RAD23B RAD50 RALY RAN RANBP2 RAVER1 RBBP4 RBBP7 RBM14 RBM17 RBM25 RBM3 RBM39 RBM4 RBM8A RBMXL3 RCC1 RCC2 RCN1 RCN2 RCN3 RFNG RIF1 RIMS3 RIOX1 RNF213 RNPS1 ROBO3 RPA1 RPAP2 RPF2 RPL10 RPL10A RPL12 RPL13 RPL14 RPL15 RPL18 RPL18A RPL19 RPL21 RPL22 RPL23 RPL23A RPL24 RPL28 RPL30 RPL31 RPL32 RPL35 RPL37A RPL4 RPL5 RPL6 RPL7A RPL8 RPL9 RPN1 RPN2 RPS11 RPS12 RPS14 RPS15 RPS16 RPS17 RPS18 RPS20 RPS21 RPS23 RPS24 RPS25 RPS27 RPS27L RPS3 RPS3A RPS6 RPS6KA3 RPS8 RPS9 RPSA RPUSD2 RRBP1 RRM1 RRP12 RRP1B RSL1D1 RSL24D1 RTCB RUVBL1 RUVBL2 S100A10 SAE1 SAFB SAFB2 SAMM50 SARNP SARS2 SART3 SCO2 SDHA SEC24C SEL1L SERBP1 SETD3 SF3A1 SF3A3 SF3B1 SF3B2 SF3B3 SF3B4 SFPQ SFT2D1 SFT2D3 SFXN1 SHMT2 SIRT6 SLC16A1 SLC16A3 SLC1A5 SLC25A11 SLC27A1 SLC29A1 SLC34A2 SLC35F6 SLC39A14 SLC39A7 SLC3A2 SLC4A2 SLC7A5 SLIRP SLIT1 SMARCA1 SMARCA5 SMARCC2 SMC4 SMC6 SMCHD1 SMCO2 SNAP23 SND1 SNRNP200 SNRNP70 SNRPC SNRPD2 SNRPD3 SNRPE SNRPF SNU13 SNW1 SOAT1 SOD1 SOD2 SON SPAG9 SPATA45 SPCS2 SPINT2 SPOUT1 SPTAN1 SPTBN1 SPTLC1 SQOR SQSTM1 SRCAP SRP14 SRP9 SRPRB SRRM1 SRRM2 SRRT SRSF1 SRSF11 SRSF2 SRSF3 SRSF4 SRSF5 SRSF6 SRSF7 SRSF9 SS18 SSB SSBP1 SSR3 SSR4 SSUH2 STAT3 STIP1 STMN1 STOM STOML2 STRADB STRAP STUB1 SUCLG1 SUGT1 SUMF2 SUMO2 SUN1 SUPT16H SUPT5H SURF1 SUV39H2 SYNCRIP SYNPO TAF15 TALDO1 TANGO6 TAP2 TAPBP TARS1 TAS2R39 TBCA TBCB TBL2 TBL3 TCEA1 TCOF1 TCP1 TEP1 TERF2IP TFAP2D TFRC THAP5 THRAP3 TIMM10 TIMM50 TKT TLN1 TM9SF2 TMED10 TMEM123 TMEM205 TMEM209 TMPO TMPRSS4 TMSB10 TMSB4X TNS3 TOMM40 TOMM70 TOP1 TOP2A TOR1AIP1 TP53 TP53BP1 TP53TG5 TPI1 TPM1 TPM3 TPM4 TPP1 TPR TPTE TPX2 TRA2A TRA2B TRAF7 TRAP1 TRIM23 TRIM28 TRIP10 TRIR TRMT10C TRMT112 TRPM8 TSEN2 TSR1 TSSC4 TST TTLL12 TTN TUBA1C TUBB4B TUFM TXLNA TXN TXNDC17 TXNDC5 TXNL1 TXNRD1 U2AF1 U2AF2 U2SURP UBA2 UBE2O UBXN1 UCHL1 UFD1 UGDH UPF1 UQCRC1 UQCRC2 UQCRH USE1 USP5 UTP14A UTP3 UTP6 UTS2 VAMP2 VAPA VAPB VARS1 VASP VAT1 VCL VCP VDAC1 VDAC2 VDAC3 VIM VIRMA VRK1 VWA8 WASF2 WDR46 WDR5 WDR70 WDR90 XAB2 XPO1 XRCC5 XRCC6 XRN2 YARS1 YBX1 YBX3 YWHAB YWHAE YWHAG YWHAH YWHAQ YWHAZ ZBED4 ZC2HC1A ZC3H11A ZC3H14 ZC3H18 ZC3H6 ZC3HAV1 ZCRB1 ZDBF2 ZFR ZMPSTE24 ZNF207 ZNF326 ZNF496 ZNF512 ZRANB2 ZYX
